Paper: PMC13733014
Gene lists read by software from the paper's tables and supplementary files (Rummagene). Names were converted to human gene symbols, whatever the organism studied; row order is not kept.

Column: 13048_2026_2225_MOESM8_ESM.xls-caov3_rpph1_DEG-geneid
Genes (2044): AAMP, AASS, AATF, ABCA10, ABCA5, ABCB10, ABCC2, ABCD2, ABCF2, ABCF3, ABHD11, ABHD17B, ABHD18, ACADM, ACADSB, ACBD3, ACBD5, ACD, ACIN1, ACSL3, ACSS1, ACTA2, ACTG1, ACTG2, ACTN3, ACTR1A, ACTR2, ACTR5, ACVR1, ACVRL1, ADAM10, ADAT3, ADCK2, ADD3, ADGRG6, ADISSP, ADM, ADRM1, AEBP2, AFAP1L1, AFF1, AFF4, AGL, AGO4, AGPAT2, AGTPBP1, AHNAK2, AHSA1, AIDA, AIFM2, AIP, AJM1, AK3, AK4, ALDH16A1, ALDH1A1, ALDH1L2, ALDH6A1, ALDOC, ALG1, ALG3, ALKBH2, ALX1, ALYREF, AMDHD2, AMOT, ANAPC15, ANAPC2, ANG, ANGPTL4, ANK2, ANKRA2, ANKRD13B, ANKRD18A, ANKRD24, ANKRD33B, ANKRD37, ANKRD39, ANKRD50, ANKRD54, ANKRD6, ANO3, ANO6, ANTKMT, ANTXR1, ANXA2R, AP1M2, AP5Z1, APAF1, APEX2, APH1B, APLN, APOC1, APOL1, APRT, ARB2A, ARC, ARFGAP1, ARFGEF3, ARFRP1, ARHGAP12, ARHGDIA, ARHGDIB, ARHGDIG, ARHGEF3, ARID2, ARID4A, ARL13B, ARL15, ARL16, ARL6, ARL6IP6, ARLN, ARMC5, ARMC6, ARMCX6, ARPC4, ARPC5L, ARRDC4, ASAH1, ASCC2, ASCL2, ASPH, ASPNAT, ASPSCR1, ATAD3A, ATAD3B, ATAD3C, ATG101, ATOSA, ATOX1, ATP10D, ATP1B1, ATP23, ATP2A3, ATP2B4, ATP5F1D, ATP5ME, ATP6V0D1, ATP6V1A, ATP7A, ATP7B, ATP8A1, ATP8B3, ATRIP, ATRN, ATXN7, ATXN7L2, AUP1, AURKAIP1, AURKB, AVEN, B3GNT2, B3GNT4, B4GALT2, B4GALT3, B4GALT6, B9D2, BABAM1, BACH1, BAD, BAG1, BAIAP2, BAIAP3, BAK1, BANF1, BANP, BARD1, BARX1, BAX, BAZ2B, BBLN, BBS10, BBS2, BBX, BCAP31, BCAR1, BCAT2, BCKDHB, BCL10, BCL2L12, BCL7C, BCOR, BCS1L, BEND4, BET1L, BHLHE40, BICDL2, BICRAL, BIRC5, BKGD, BLCAP, BLOC1S1, BMERB1, BMF, BMI1, BNIP1, BNIP2, BNIP3, BNIP3L, BOLA1, BOP1, BORA, BORCS8, BPNT2, BRAT1, BRF1, BRMS1, BRWD3, BTAF1, BTG1, BTN2A2, BUD23, BYSL, C12orf43, C12orf57, C12orf60, C19orf25, C19orf47, C19orf53, C1GALT1, C1R, C1orf122, C1orf35, C2orf69, C4orf33, C5orf15, C6orf136, C6orf62, C8orf33, C8orf82, CA2, CA9, CAAP1, CACNA2D2, CAD, CALCRL, CALHM4, CALY, CAMK1D, CAMK4, CAP2, CAPN15, CARF, CARMIL2, CARMIL3, CARS2, CASD1, CASKIN1, CAT, CAVIN1, CBFA2T3, CBY1, CCAR2, CCDC12, CCDC124, CCDC134, CCDC137, CCDC14, CCDC167, CCDC22, CCDC71L, CCDC80, CCDC85B, CCDC86, CCDC9, CCDC91, CCHCR1, CCM2, CCNB3, CCND3, CCNF, CCNG1, CCNG2, CCNQ, CCR1, CCSAP, CCT3, CCT6B, CCT7, CD151, CD2BP2, CD320, CD46, CD55, CD8A, CDAN1, CDC20, CDC25A, CDC34, CDC37, CDC50B, CDC73, CDCA3, CDCA5, CDK11A, CDK17, CDK19, CDK20, CDK5RAP1, CDKN1C, CDT1, CEACAM1, CELF5, CENPB, CENPM, CENPO, CENPQ, CENPT, CENPV, CENPX, CEP112, CEPT1, CFAP44, CFH, CFL1, CHCHD4, CHCHD5, CHD4, CHD6, CHID1, CHLSN, CHST4, CHSY1, CIAO1, CIAO2B, CIAO3, CIAPIN1, CIART, CIB1, CILK1, CISD3, CISH, CITED2, CITED4, CLASRP, CLCA1, CLCN3, CLDN12, CLDND2, CLGN, CLIC3, CLIC4, CLIP1, CLMN, CLN6, CLPB, CLPTM1L, CLTB, CLUH, CMC2, CMPK2, CNN1, CNPPD1, CNTNAP1, COA3, COA4, COA7, COA8, COG2, COG6, COL13A1, COL1A1, COL1A2, COL27A1, COL4A5, COLEC11, COMMD4, COMMD5, COMMD9, COMTD1, COPB2, COPE, COPRS, COPS9, CORO2A, COX14, COX4I1, COXFA4L2, CP, CPD, CPE, CPNE5, CPNE7, CPNE8, CPTP, CRACR2B, CREB3, CREG2, CRELD2, CRLF1, CRYM, CSAD, CSK, CSKMT, CSMD3, CSNK1G3, CSTA, CSTF2, CSTF2T, CTBS, CTDNEP1, CTDSPL2, CTNNA2, CTNS, CTPS1, CTU1, CTU2, CTXN1, CUL3, CXADR, CXCL11, CXCR4, CXXC1, CYB561A3, CYB561D2, CYB5D2, CYC1, CYP1B1, CYP26A1, CYP26B1, CYP27B1, CYP2E1, CYP2U1, CYP4V2, DAGLB, DAPK3, DARS1, DCK, DCLK1, DCPH1, DCTPP1, DCXR, DDHD2, DDRGK1, DDX11, DDX23, DDX27, DDX28, DDX39A, DDX49, DDX51, DDX54, DDX56, DDX6, DDX60, DDX60L, DEGS2, DENND4C, DENND6B, DESI1, DFFA, DGCR6L, DGKZ, DHDDS, DHRS4L2, DHTKD1, DHX30, DHX34, DHX37, DHX40, DIPK2A, DIXDC1, DKC1, DLL1, DLX6, DMAP1, DMC1, DMTN, DMXL2, DNA2, DNAJC17, DNAJC22, DOCK7, DOHH, DOK1, DPH2, DPH7, DPM2, DPP3, DPY19L2, DPY19L4, DPYSL4, DRAP1, DRG1, DRG2, DSC2, DSE, DSG2, DSP, DTD2, DTNBP1, DTX1, DTX3L, DTX4, DTYMK, DUOX2, DUS1L, DUS2, DUS3L, DUSP19, DUSP6, DVL1, DYNC2I2, DYNLT3, DZIP3, E2F1, EBNA1BP2, EBP, ECHS1, ECSIT, EDEM1, EEA1, EEF1A2, EEF1AKMT1, EEF1AKMT3, EEF1AKMT4, EEF1B2, EEF1D, EEIG2, EHBP1L1, EID1, EIF2AK2, EIF2B2, EIF2B3, EIF2B4, EIF2B5, EIF3B, EIF3D, EIF3G, EIF4E2, EIF4E3, EIF4G1, EIF5A, EIF5AL1, EIF6, ELAC2, ELANE, ELF1, ELOF1, ELOVL1, ELOVL6, ELP5, EMB, EMC8, EMC9, EMG1, ENDOG, ENPP1, EOLA2, EP300, EPB41L4B, EPB41L5, EPHA5, EPHA7, EPHB6, EPHX1, EPM2A, EPS8L2, ERAL1, ERAP1, ERAP2, ERCC1, ERCC2, ERICH2, ERO1A, ESRRA, ESS2, ETFB, ETV1, ETV4, EXOSC2, EXOSC5, EXOSC7, F12, F8, FAAP100, FAAP20, FAM110A, FAM117B, FAM133B, FAM13A, FAM161A, FAM167A, FAM171B, FAM3A, FAM50A, FAM89B, FANK1, FARSA, FASN, FASTKD4, FAT4, FAU, FBF1, FBL, FBLN7, FBXL17, FBXL6, FBXO30, FBXO4, FBXW5, FCHO2, FEM1C, FEN1, FGD6, FGG, FHIP1A, FHL3, FHOD1, FIBIN, FIGNL1, FKBP4, FLAD1, FNBP1L, FNIP1, FOLH1, FOLR1, FOSL1, FOXA1, FOXL2NB, FOXO3, FOXP2, FOXRED1, FPGS, FPGT, FRRS1, FSCN1, FSTL5, FTSJ3, FUOM, FYN, FZD1, FZD4, G3BP2, GADD45GIP1, GALNT12, GAN, GAS1, GAS2L1, GATC, GBE1, GBP1, GBP3, GCA, GCG, GCLC, GCN1, GDF15, GEMIN6, GET3, GFER, GFRA1, GFUS, GFY, GINS2, GIP, GIT1, GJA3, GLA, GLB1L2, GLCCI1, GLTPD2, GLYCTK, GMCL1, GMEB2, GNA13, GNB1L, GNB4, GNG11, GNG12, GNL1, GNPDA2, GOLGA8A, GOLGA8B, GOLIM4, GOLM2, GOLPH3, GOPC, GOT2, GPAA1, GPATCH11, GPATCH3, GPBP1L1, GPC1, GPC3, GPC5, GPR137, GPR137B, GPR155, GPR160, GPR162, GPR84, GPRC5C, GPRIN1, GPS1, GRAMD1C, GRK6, GRM4, GRWD1, GSAP, GSG1, GSTCD, GSTO1, GTF2A1, GTF2F1, GTF2IRD2B, GTF3C5, GULP1, GZMM, H2AX, H2BC5, HACE1, HACL2, HARS1, HBP1, HCN2, HDAC7, HDGF, HEATR5A, HECA, HELZ, HERC6, HES4, HES6, HEY2, HFE, HGH1, HIGD2A, HIPK2, HLTF, HMBS, HMGCS1, HMGN5, HMMR, HMOX2, HNRNPAB, HNRNPH2, HOMER1, HOXA13, HOXA2, HOXA3, HOXA5, HOXC4, HOXD8, HOXD9, HPS3, HPS6, HPSE, HRAS, HSD17B1, HSD17B10, HSD17B12, HSD3B7, HSF1, HSP90AB1, HSPA13, HSPBP1, HSPE1, HSPG2, ICOSLG, ID1, ID3, IDH1, IDH3B, IER2, IER3IP1, IFIH1, IFIT2, IFIT3, IFITM1, IFRD2, IFT70A, IFT81, IGF2BP3, IGFBP3, IGHMBP2, IKBIP, IKBKG, IL33, ILF2, ILKAP, IMP3, IMP4, IMPACT, IMPDH1, INAFM2, INF2, ING5, INO80C, INO80E, INPP4B, INSIG2, INTS15, INTS2, IPMK, IQCN, IRAK1, IRF3, ISG20L2, ISLR, ISM2, ITFG1, ITGA6, ITGAV, ITGB1, ITGB3, ITM2B, ITPA, ITPKA, JARID2, JKAMP, JMJD4, JMJD6, JOSD2, JPH1, JPT1, JRKL, JSRP1, JTB, KANSL1, KAT2A, KAT2B, KAT6B, KBTBD7, KCNIP3, KCNJ2, KCNK6, KCNMB4, KCNN1, KCTD17, KCTD18, KCTD3, KCTD9, KDM4B, KDM6A, KDM7A, KIF1A, KIF1C, KIF22, KIFAP3, KLC3, KLF11, KLF16, KLF9, KLHDC4, KLHDC7B, KLHL17, KLHL18, KLHL20, KLHL25, KLHL3, KLHL9, KMT2C, KMT2E, KNOP1, KPNA5, KPTN, KRAS, KREMEN1, KRI1, KRT18, L1CAM, L3MBTL2, LACTB, LAGE3, LAMC3, LAMP3, LAMTOR1, LAMTOR4, LANCL1, LANCL2, LARGE2, LAS1L, LCA5, LDHB, LEMD3, LENG1, LETM1, LGR4, LHFPL4, LHX9, LIG3, LIMK2, LIPA, LMAN1, LMBRD1, LMF2, LMO2, LNPK, LOC102723996, LPAR1, LRBA, LRFN4, LRIF1, LRP12, LRP2, LRP3, LRRC45, LRRC58, LRRC59, LRRC73, LRRC8C, LRRK2, LRRN3, LRWD1, LSG1, LSM2, LSM7, LTBP1, LTN1, LUC7L, LURAP1, LYAR, LYRM4, LZTFL1, LZTR1, MACIR, MAD2L2, MAGEE1, MAML3, MAP1A, MAP2, MAP2K2, MAP2K3, MAP2K6, MAP3K14, MAP7D1, MAPK11, MAPKAPK3, MAT1A, MAT2B, MATCAP1, MATK, MAZ, MB, MBD3, MBIP, MBLAC1, MBTPS2, MCAT, MCHR1, MCM3, MCM5, MCM7, MCOLN1, MCRIP1, MCRIP2, MCRS1, MED11, MED13L, MED14, MED22, MEF2A, MEGF6, MEGF9, MEIS1, MEIS2, METTL1, METTL26, MEX3B, MFSD8, MGP, MIA2, MICA, MICOS13, MICU3, MIEN1, MIIP, MIMS1, MINDY2, MIPOL1, MKX, MLLT3, MMACHC, MMD, MMP10, MMUT, MOK, MON1A, MPDU1, MPDZ, MPV17L2, MRM1, MRM3, MRO, MRPL11, MRPL12, MRPL14, MRPL2, MRPL20, MRPL21, MRPL23, MRPL24, MRPL27, MRPL28, MRPL36, MRPL37, MRPL4, MRPL41, MRPL52, MRPL54, MRPL55, MRPL58, MRPL9, MRPS12, MRPS15, MRPS2, MRPS26, MRPS34, MRPS7, MRTFA, MRTFB, MRTO4, MSTO1, MT1A, MTCH1, MTF2, MTG2, MTR, MUC1, MUSK, MVD, MXI1, MYBBP1A, MYBL2, MYL6, MYL7, MYL9, MYLK2, MYO1B, MYPOP, MYRFL, MZT2B, NAA10, NAA38, NAB1, NACC1, NAGK, NAGPA, NAMPT, NAP1L2, NAPRT, NAT10, NAT9, NBEA, NCAPH2, NCBP2AS2, NCDN, NCK1, NCLN, NCOA2, NDNF, NDOR1, NDUFA9, NDUFAF3, NDUFAF4, NDUFAF5, NDUFAF8, NDUFB10, NDUFB11, NDUFB7, NDUFB9, NDUFS3, NDUFS7, NDUFS8, NDUFV1, NEBL, NEDD1, NEK7, NELFE, NES, NEURL1B, NEURL4, NF1, NFATC4, NFIA, NFKBIB, NFKBIE, NFKBIL1, NHERF2, NICOL1, NIM1K, NIP7, NIPAL1, NIPSNAP2, NIPSNAP3A, NKAIN1, NKX2-5, NLE1, NLGN1, NME1, NME2, NME6, NNT, NOB1, NOC2L, NOC4L, NOL10, NOL12, NOL6, NOL9, NOLC1, NOMO2, NOP14, NOP16, NOP56, NOP9, NOPCHAP1, NOSIP, NPDC1, NPM3, NPRL2, NPTN, NQO2, NR2C1, NR2C2AP, NR2F1, NR2F6, NRBP1, NRG4, NRN1, NSUN5, NT5C, NT5C2, NTHL1, NTMT1, NUBP2, NUDC, NUDT1, NUDT14, NUDT16L1, NUDT8, NUP58, NUP85, NXF1, NXT1, NYAP1, OCLN, ODAD1, ODC1, OGG1, OLFML2A, OSBPL11, OSBPL8, OSGIN1, OSTN, OTUB1, OTUD1, P4HA1, PA2G4, PABPC4L, PAF1, PAFAH1B3, PAGR1, PAM, PAN3, PAPOLG, PAQR4, PAQR5, PARL, PARP14, PARP8, PARP9, PARVB, PATJ, PCDH10, PCDH9, PCDHGB7, PCGF1, PCGF2, PCMTD1, PCMTD2, PCNX4, PCYT2, PDCD11, PDCD4, PDE4B, PDGFC, PDK1, PDK3, PDLIM3, PDLIM7, PDRG1, PDS5B, PEA15, PEF1, PELI1, PELP1, PEMT, PERP, PES1, PET100, PET117, PEX1, PEX16, PEX3, PEX6, PFDN2, PFKFB4, PFN1, PFN2, PGAM5, PGAP1, PGP, PHACTR2, PHB2, PHF11, PHF19, PHF5A, PHF6, PHKB, PHLDA3, PHRF1, PI4K2B, PIDD1, PIGA, PIGB, PIGK, PIGL, PIGP, PIGR, PIK3AP1, PIK3C2A, PIK3C3, PIK3CA, PIK3CD, PIK3IP1, PIK3R5, PIKFYVE, PINX1, PIP4P2, PIP5KL1, PITX1, PJA2, PKD2, PKMYT1, PKN2, PLAT, PLCB3, PLEKHA2, PLEKHJ1, PLEKHM2, PLK3, PLPP1, PLS1, PLSCR1, PLXDC1, PLXNB3, PMF1, PMPCA, PNP, PNRC1, POC1A, PODXL2, POGLUT3, POLA2, POLD2, POLDIP2, POLE4, POLI, POLR1A, POLR1C, POLR1E, POLR1G, POLR1H, POLR2E, POLR2F, POLR2H, POLR2I, POLR2L, POLR3D, POLR3H, POLR3K, POLRMT, POMGNT1, POMZP3, POP5, POP7, POSTN, PPAN, PPCDC, PPDPFL, PPFIA4, PPIE, PPIF, PPIH, PPM1G, PPP1CB, PPP1R12C, PPP1R14B, PPP1R35, PPP1R37, PPP1R3B, PPP1R3C, PPP3CA, PPP5C, PPRC1, PPTC7, PQBP1, PRADC1, PRAG1, PRAME, PRDM8, PREB, PRELID1, PRELID2, PREPL, PRIMPOL, PRKAR1B, PRKAR2B, PRKCG, PRMT1, PRMT7, PROS1, PRPF19, PRPF3, PRPF6, PRPH2, PRR19, PRRG1, PRSS8, PRTN3, PSAT1, PSG4, PSMB3, PSMB5, PSMB7, PSMC3, PSMC4, PSMC5, PSMD10, PSMD13, PSMD4, PSME2, PSME3, PSMG3, PSMG4, PSRC1, PSTK, PTCD1, PTDSS2, PTEN, PTER, PTGES2, PTMS, PTPA, PTPN13, PTPRN, PTPRO, PTRH2, PUF60, PUM1, PUM3, PUS1, PUSL1, PVR, PWP2, PXN, QKI, QTGAL, R3HCC1, RAB20, RAB34, RAB3A, RAB7B, RAB8B, RABEP2, RABEPK, RABGGTA, RABIF, RABL6, RAC3, RACK1, RAD17, RAD21, RAD51AP1, RAE1, RAF1, RALGAPA1, RALY, RANBP1, RANGAP1, RANGRF, RAP2A, RAP2C, RAPGEF6, RASL10B, RASL11A, RASSF1, RB1, RBFA, RBM14, RBM19, RBM42, RBM43, RCAN3, RCBTB1, RCC1, RCE1, RCL1, RDH13, RECK, RECQL4, REG4, RELB, RELL1, RER1, REST, REXO4, RFC2, RFX7, RHCE, RHOB, RHOC, RHOT1, RHOT2, RHOU, RIC8A, RIMKLA, RIMOC1, RIMS1, RIN1, RIPOR1, RITA1, RNF11, RNF111, RNF122, RNF125, RNF13, RNF144A, RNF19A, RNF25, RNF40, RNH1, RNPEPL1, RO60, ROBO1, ROCK1, RP2, RP9, RPA2, RPAP1, RPL13, RPL13A, RPL18, RPL21, RPL23A, RPL24, RPL26, RPL27A, RPL28, RPL3, RPL35, RPL36, RPL38, RPL4, RPL7A, RPL8, RPLP1, RPLP2, RPP25, RPS14, RPS15, RPS15A, RPS16, RPS19, RPS19BP1, RPS2, RPS20, RPS21, RPS26, RPS27A, RPS3, RPS4X, RPS5, RPS6KA4, RPS9, RPSA, RPSA2, RPUSD1, RPUSD4, RRM2B, RRP1, RRP12, RRP36, RRP7A, RRP8, RRP9, RSBN1, RSL1D1, RSPH4A, RTCB, RTEL1, RTKN, RTN1, RTN4RL2, RUSC2, RUVBL1, RUVBL2, S100A13, S100A5, S1PR3, SAC3D1, SAMM50, SAMTOR, SAP30BP, SART1, SASH1, SAT2, SATB2, SC5D, SCAF1, SCAF11, SCAMP1, SCAP, SCD5, SCLY, SCN2A, SCN4B, SCN7A, SCN9A, SCOC, SCP2, SCRIB, SCRN3, SCYL2, SDE2, SDHA, SDHAF1, SDHAF2, SEC14L5, SEC23A, SEC24D, SEC61A1, SEL1L, SELENBP1, SELENOM, SEMA3B, SEMA3C, SEMA6D, SENP3, SEPTIN10, SERINC1, SERTAD1, SESN1, SF3A2, SF3A3, SF3B2, SF3B5, SFXN4, SFXN5, SGCA, SGF29, SGPP1, SGTA, SH2D5, SH3BGRL, SH3BP1, SHB, SHC2, SHISA3, SHOX2, SHPK, SIAE, SIRT6, SIRT7, SIVA1, SIX1, SIX4, SKAP1, SKAP2, SLC16A9, SLC18B1, SLC19A1, SLC1A1, SLC24A1, SLC25A1, SLC25A10, SLC25A19, SLC25A24, SLC25A36, SLC25A39, SLC25A42, SLC26A2, SLC27A4, SLC29A1, SLC29A2, SLC2A1, SLC2A12, SLC2A8, SLC30A9, SLC35A3, SLC35A5, SLC35B3, SLC35E1, SLC35F5, SLC38A1, SLC38A12, SLC38A2, SLC38A4, SLC39A3, SLC39A8, SLC44A1, SLC4A9, SLC52A2, SLC5A6, SLC66A1, SLC66A3, SLC9A1, SLC9A2, SLCO2A1, SLIRP, SLX4IP, SLX9, SMAD1, SMAD9, SMAGP, SMARCA1, SMARCA4, SMARCB1, SMARCD2, SMC6, SMG5, SMG9, SMIM10L2A, SMIM12, SMIM14, SMIM24, SMPD2, SMTN, SMYD2, SMYD5, SNAPC2, SNAPC4, SNCB, SNRNP25, SNRNP70, SNRPA, SNRPB, SNRPD1, SNU13, SNX10, SNX25, SNX6, SNX8, SOCS6, SOHLH2, SOS1, SOS2, SOWAHA, SOX4, SP3, SPAG1, SPAG4, SPANXD, SPATA13, SPATA2L, SPATS2L, SPDYE12, SPHK1, SPOCK2, SPR, SPRED1, SPRY1, SPTB, SPTBN2, SQOR, SRD5A1, SRF, SRGAP2C, SRGAP3, SRGN, SRM, SRPRB, SRRT, SSBP4, SSC4D, SSNA1, SSR2, SSU72, STIP1, STK11IP, STOML1, STOML2, STOX1, STOX2, STRN3, STUB1, STXBP3, SUCLG1, SUCLG2, SULT4A1, SUN1, SUPT20H, SURF1, SURF2, SUV39H1, SYNJ2, SYNM, SYNPO, SYS1, SYTL2, SYTL4, TACC3, TAF10, TAF2, TAF4, TAF6L, TAGLN, TARBP2, TATDN2, TBC1D10B, TBCEL, TBK1, TBL1X, TBL3, TBX21, TBX4, TC2N, TCAF2, TCEA1, TCEAL1, TCF25, TCOF1, TCP11L2, TDO2, TDRD7, TEAD4, TEDC1, TEDC2, TELO2, TET2, TEX261, TFAP2B, TFPT, TG, TGFBR1, TGFBR3, TGM2, THADA, THAP10, THAP4, THAP7, THEM6, THOC5, THOC6, THOP1, THUMPD1, TIMM10, TIMM13, TIMM22, TIMM44, TIMM50, TIMM8A, TIMM8B, TIMP1, TINF2, TIPARP, TKT, TLCD1, TLCD4, TLE1, TLK1, TLR3, TMED3, TMED7, TMEM106B, TMEM11, TMEM115, TMEM120B, TMEM123, TMEM128, TMEM130, TMEM135, TMEM138, TMEM141, TMEM144, TMEM147, TMEM14A, TMEM170B, TMEM186, TMEM201, TMEM209, TMEM222, TMEM256, TMEM259, TMEM263, TMEM45A, TMEM50A, TMEM54, TMEM64, TMEM65, TMEM67, TMEM74B, TMEM79, TMEM87B, TMEM92, TMEM98, TMIE, TMOD3, TMSB10, TMT1B, TMUB1, TMX2, TNFAIP8, TNFRSF12A, TNIK, TNIP2, TNKS2, TOB1, TOE1, TOMM22, TOMM40, TOMM40L, TONSL, TOP1MT, TOP2A, TOPORS, TOR3A, TP53INP1, TPBGL, TPGS1, TPM2, TPPP, TPRN, TRABD, TRAF2, TRAIP, TRANK1, TRAPPC4, TRIB2, TRIM2, TRIM28, TRIM46, TRIM5, TRIM9, TRIP6, TRIR, TRMO, TRMT1, TRMT2A, TRMT61A, TRMU, TRPC1, TRPM7, TRUB1, TSC22D3, TSEN54, TSHZ1, TSHZ3, TSPAN9, TSPYL1, TSPYL4, TSR2, TSR3, TSSC4, TTC39B, TTC7A, TTLL12, TTLL4, TUBB4A, TUBB4B, TUBB6, TUBG1, TUFM, TUSC2, TUT1, TUT4, TWF1, TWNK, TXK, TXN2, TXNIP, TXNRD1, TXNRD2, U2AF2, U2SURP, UBA52, UBA7, UBALD1, UBE2D1, UBE2E1, UBE2F, UBE2Q2, UBE2S, UBL3, UBL4A, UBL7, UBLCP1, UBQLN4, UBR5, UBTF, UBXN1, UBXN11, UBXN4, UEVLD, UFC1, UFL1, UFSP1, UMAD1, UPK1A, UPP1, UPRT, UQCC4, UQCR11, UQCRQ, URB1, URM1, UROD, USE1, USF3, USP18, USP27X, USP28, UTP14A, VANGL2, VARS1, VASH2, VLDLR, VPS18, VPS25, VPS4A, VPS4B, VWDE, WASHC1, WDFY1, WDFY3, WDR11, WDR17, WDR18, WDR24, WDR4, WDR44, WDR45B, WDR46, WDR47, WDR62, WDR74, WDR77, WDR83, WNK3, WNT11, WNT2B, WRAP53, WSB1, WTIP, WWP1, XAB2, XAF1, XPO5, XPR1, XRCC3, XRCC4, XRN1, XYLB, YDJC, YJU2, YKT6, YPEL1, YPEL2, YPEL5, YRDC, YTHDC2, YTHDF3, ZBED8L, ZBTB1, ZBTB17, ZBTB25, ZBTB34, ZBTB41, ZBTB6, ZC3H3, ZC3HAV1, ZCCHC24, ZDBF2, ZDHHC11B, ZDHHC13, ZDHHC20, ZEB2, ZFAND2A, ZFAND2B, ZFP14, ZFP36L2, ZFPM1, ZFTA, ZFX, ZHX3, ZIC2, ZMAT5, ZMIZ1, ZMYM2, ZMYND19, ZNF142, ZNF160, ZNF189, ZNF205, ZNF217, ZNF273, ZNF280C, ZNF304, ZNF324B, ZNF341, ZNF354C, ZNF382, ZNF385D, ZNF408, ZNF425, ZNF429, ZNF468, ZNF473, ZNF483, ZNF500, ZNF524, ZNF548, ZNF576, ZNF581, ZNF587, ZNF592, ZNF608, ZNF622, ZNF628, ZNF691, ZNF692, ZNF75D, ZNF771, ZNF772, ZNF776, ZNF787, ZNF827, ZNF843, ZNF853, ZNF865, ZNF892, ZNF92, ZNHIT1, ZNHIT2, ZNRD2, ZP3, ZPR1, ZSCAN26, ZSCAN30, ZSWIM5, ZYX
